Paper: PMC11811132 (part 6 of 6)
Source: Rummagene, which extracts columns of genes from supplementary tables. Genes are given as human symbols even where the study used another organism, and not in the table's order.

Column: 41598_2025_89334_MOESM7_ESM.xlsx-Lam_M_et_al_2019-USED_IN_OUR_ANALYSIS
Genes (442): ABCC8 ACSL4 ACSL6 ACTL6B ADAM8 ADAMTS10 ADAMTS5 ADCY5 ADCYAP1 ADD2 ADGRG1 ADPRHL1 AKAP14 AKR1C1 AMIGO2 ANK3 ANKRD23 ANKRD36 ANKRD36B ANKRD44 AP3B2 ARFGEF3 ARMC3 ARRDC3 ASCL1 ATP1A3 ATP2B2 ATP8A1 BACH2 BCAN BCL11A BCL11B BEX5 BLCAP BRINP1 BRINP3 C1QL4 C2orf80 C3orf62 C3orf70 C6orf118 CA10 CACNA1A CACNA2D1 CACNB1 CACNB2 CACNG2 CADM1 CADM2 CADPS CAMK2B CAPS2 CAPSL CBLN1 CBLN2 CCDC186 CCSAP CDH12 CDH18 CDH8 CDH9 CDKL2 CDKN2B CELF3 CELF4 CELF6 CELSR3 CFAP126 CFAP43 CFAP52 CFAP65 CFAP70 CHD5 CHKB CHL1 CHN2 CHRM3 CHRNA10 CHRNA3 CHRNA4 CHST1 CITED2 CLASP2 CLDN5 CLXN CNR1 CNTN1 CNTN4 CNTNAP4 COL25A1 COL7A1 CPE CPEB1 CPEB2 CRIM1 CRYGS CSGALNACT1 CSMD1 CSMD3 CYB561 CYP26B1 DACT3 DCC DCDC1 DCLK1 DCX DENND1B DGKI DHRS3 DLG2 DNAH5 DNAJC12 DND1 DNER DOCK4 DPYSL3 DRC11 DRC9 DUSP26 DUSP8 EBF1 EBF2 EBF3 EFCAB12 EFHC2 ELAVL2 ELAVL4 ELFN2 ENC1 EPB41L4B EPHA5 ESPN EVI5 FAM133A FAM81B FBXO27 FGF14 FJX1 FNDC5 FRMD3 FRMD5 FSTL5 GABBR2 GABRA2 GABRB2 GABRG1 GAD1 GAP43 GFRA1 GHR GMIP GNG3 GOLGA8A GRB14 GRIA2 GRID1 GRIK2 GRIK3 GRIN2A GRIN3A GRM1 GRM5 GRM8 GSDME HCN4 HEATR5A HES2 HIVEP2 HS6ST3 HSD3B7 HSPA12A HYDIN IGSF3 IMPDH1 INA INSM1 IPPK IQCN IQSEC2 IQUB IRGQ ITIH4 JAG2 JPH4 KCNA2 KCNH2 KCNJ3 KCNJ6 KCNK10 KCNMA1 KCNQ3 KIAA0319 KIAA0930 KIAA1549L KIF21B KLF12 KLHL1 KLHL13 KLHL35 KRT222 KSR2 L1CAM LHFPL4 LHX1 LINGO2 LMBRD2 LMO3 LMOD3 LONRF2 LPAR2 LRRC4B LRRIQ1 LRRN2 LRTM1 LTBP3 LY6H LYSMD1 LYST LZTS1 MAB21L1 MAK MAP7D2 MARCHF1 MARCHF4 MASP1 MEGF11 MMP16 MOXD1 MPPED2 MTMR7 MYT1L NAP1L3 NAPB NCAM1 NEGR1 NEUROD1 NEUROD2 NEUROD6 NEUROG2 NEXMIF NFIA NFIB NFIL3 NHLH1 NHLH2 NKAIN3 NNAT NOL4 NOL4L NPHP3 NPIPB6 NPTX1 NPTXR NR4A2 NRBP2 NRN1 NRP2 NRXN1 NRXN2 NRXN3 NSG1 NSG2 NTM NTNG1 NTRK2 NTRK3 OLFM3 ONECUT2 PAG1 PAQR7 PCBP4 PCDH7 PCLO PCNX2 PCP4 PCYT1A PDE4D PGBD5 PGM2L1 PIK3IP1 PKD1 PLCE1 PLXNA2 PLXNA4 POU2F2 POU4F1 POU6F1 PPFIA2 PPP1R13B PPP3CA PRKG2 PRRT4 PSD PTGES3L PTPN5 PTPRR PURG R3HDM2 RAB30 RAB39B RAB3A RAB3B RAB9B RABL2B RALYL RAPGEF5 RASGEF1B RBFOX1 RBFOX3 RCAN2 RECQL5 REEP1 RELN RETREG1 RFX1 RGMB RGS11 RIMBP2 RNF24 RNF43 ROBO1 ROBO2 ROGDI RSPH1 RSPO2 RSPO3 RTN1 RTN2 RTN4RL1 RUNX1T1 RYR3 SAMD10 SAMD14 SATB1 SCD5 SCG2 SCN1A SCN2A SCN3A SCN3B SCN9A SCO2 SEC31B SERPINI1 SERPINI2 SERTM2 SEZ6 SEZ6L2 SFMBT2 SH2D3C SH3BP5 SH3BP5L SH3GLB2 SHANK2 SHC2 SHTN1 SIX2 SLC12A6 SLC15A2 SLC17A6 SLC25A30 SLC6A9 SLC7A14 SLC7A5 SLC7A9 SLC8A1 SLC8A2 SLIT1 SLITRK1 SLITRK3 SLITRK4 SLITRK6 SMN1 SMPD3 SNAP91 SNCA SORBS1 SORCS3 SOX9 SPINK5 SPOCK3 SRRM4 ST18 ST6GAL2 ST8SIA3 STARD10 STAT2 STC1 STMN2 STMN4 STXBP6 SULT4A1 SYBU SYCP2 SYNE1 SYNJ1 SYP SYT1 SYT13 SYT4 TAC1 TAS2R13 TBC1D30 TEKT1 TENM1 TENM4 TESC TFAP2A TFAP2B THSD7A TINCR TMCC2 TMEM130 TMEM196 TMEM240 TMEM74B TMEM9B TMX4 TNFSF13B TPPP TRAPPC14 TRIM36 TRIM9 TSPAN7 TSPOAP1 TTC9B TTN TUBB4A UBE2H ULK3 VAV3 VGF VWA3A WDR47 WHRN ZBTB20 ZCWPW1 ZFYVE26 ZMAT1 ZNF25 ZNF653 ZNF674

Column: 41598_2025_89334_MOESM7_ESM.xlsx-Lam_M_et_al_2019-Unnamed_4
Genes (883): A2M ABCA5 ABHD17B ABRACL ACAT2 ACBD5 ACTN1 ADA ADA2 ADAM10 ADGRL4 ADM AGBL3 AIDA AJUBA AKAP1 AKAP10 AKAP12 AKT2 ALKAL2 ALKBH8 AMACR AMER2 AMFR ANK1 ANKRD18A ANKRD40 ANO10 ANP32E ANXA3 ANXA5 AP1G1 AP1S2 AP5B1 APBB3 APLN APOL2 APTX ARFRP1 ARHGAP12 ARHGAP19 ARHGAP32 ARHGEF19 ARHGEF6 ARL4A ARL5A ARL6IP1 ARMCX2 ARNT ARPIN ASNS ASPM ATAD2 ATG2A ATL3 ATP1B1 AURKA AURKB AVIL B2M B3GALT2 B4GALT1 BBC3 BCAT1 BCL6 BEND3 BET1L BIRC5 BLMH BMP5 BMP7 BPNT2 BRCA1 BRF1 BRICD5 BRIP1 BRWD3 BTG2 BUB1 BUB1B BUB3 C10orf88 C11orf24 C11orf68 C12orf60 C17orf67 C1orf74 C21orf58 C22orf39 C2CD3 C2CD4C C3orf18 C9orf40 CALCRL CALM2 CAMK2N1 CARNMT1 CASP9 CBX4 CBX7 CCDC152 CCDC34 CCDC6 CCDC69 CCDC80 CCN1 CCN2 CCNA2 CCNB1 CCNB2 CCND1 CCND2 CCND3 CCNE2 CCNG1 CCT5 CD164 CD47 CD58 CD9 CDC20 CDC25C CDC42EP3 CDC6 CDCA2 CDCA3 CDCA8 CDH13 CDH6 CDK1 CDK6 CDKN1A CDKN2A CDKN3 CDO1 CDON CDR2 CEBPA CELSR1 CENPE CENPF CENPK CENPL CENPN CENPU CENPW CEP120 CEP131 CHCHD10 CHKA CHN1 CISH CKAP2 CKAP2L CKAP5 CKS1B CKS2 CLASP1 CLCN2 CLCN7 CLDND2 CLSPN CLTB CLTCL1 CMBL CMC2 CMC4 CNPY1 CNRIP1 CNTFR CNTNAP2 COA5 COL11A1 COL2A1 COL4A2 COL5A2 COL9A1 CORO2A COTL1 COX17 COX19 CP CPNE4 CRABP1 CSRP2 CTDSP2 CUL3 CYP26A1 CYP27C1 CYRIB CYTH3 DAB2 DDAH1 DDT DENND4A DEPDC1 DEPDC1B DESI1 DHFR DHX37 DIO3 DIRAS2 DIRAS3 DIS3 DLGAP5 DLK1 DLL3 DNAJA1 DNAJB1 DOK5 DONSON DORIP1 DPH6 DSCC1 DSEL DSTYK DTL DTNB DTWD2 DUSP1 DUSP4 DUSP6 DVL2 DYM E2F2 E2F7 E2F8 ECE1 ECI1 ECT2 EDEM3 EDNRB EEF1E1 EEIG1 EFNB2 EIF1AY EIF2AK3 EIF4A3 ELK4 ELOVL1 ELOVL6 EMC1 EN1 EN2 ENHO ENO1 ENPP2 EPCIP EPHA2 EPHA7 EPS8 ERCC8 ERMP1 ESAM ESPL1 ESR2 ETV1 ETV4 ETV5 EXD3 F3 FABP7 FAM120C FAM167A FAM169A FAM219A FAM219B FAM3C FBN2 FBXL4 FBXO16 FBXO42 FBXO48 FBXO5 FDXR FEM1C FEN1 FGF10 FGF13 FGFBP3 FGFR1 FIGNL2 FKBP5 FLNA FLRT3 FMNL3 FOLH1 FOSL1 FOXM1 FRMD4B FSBP FTL FXR2 FZD8 GAS1 GATB GATD1 GATM GBA1 GBA2 GBE1 GBX2 GCC1 GDF15 GDPD5 GFM2 GGCT GINS2 GJA1 GLIS3 GLRX2 GLUD1 GLUL GLYATL2 GMEB2 GMNN GNG11 GNG12 GNRH1 GOLPH3 GPC2 GPC3 GPC4 GPLD1 GPN2 GPR176 GPR63 GPR75-ASB3 GPRC5B GPX1 GRIP1 GRTP1 GTPBP2 GTSE1 GULP1 H2AC17 H2AX H2AZ1 H2BC11 H2BC21 H3C3 H4C11 H4C3 HACE1 HAPLN3 HAUS3 HBEGF HDAC9 HEG1 HES1 HIRA HJURP HK2 HMGA1 HMGA2 HMGB2 HMGN2 HMMR HNRNPCL4 HS3ST1 HSD11B2 HSPA5 HSPE1-MOB4 ID1 ID2 ID3 IFFO1 IFI6 IFITM1 IFITM2 IFITM3 IFT57 IFT70A IGDCC3 IGDCC4 IGF2BP1 IGFBPL1 IGSF9 IKZF5 IL13RA2 IL6ST ILDR2 IMMP2L IPMK IRF2 IRS1 IRS2 IRX2 ISOC2 ITGB1 ITGB8 IVNS1ABP JAG1 JMJD4 JOSD1 JUN KDR KIF11 KIF13B KIF14 KIF18A KIF18B KIF20A KIF20B KIF23 KIF2C KIF9 KITLG KLF15 KLHL34 KLHL4 KNL1 KNSTRN KPNA2 KPTN KTI12 LAMA1 LANCL1 LCTL LDHA LGI1 LGI2 LGR4 LHFPL6 LIFR LIG1 LIMA1 LINS1 LIPA LMF2 LMNB2 LMTK1 LNPK LPCAT1 LPCAT3 LPL LPP LRATD2 LRP11 LRP2 LRRC75A LSAMP LYPD1 LYSMD3 LYSMD4 MAD2L1 MAF MAP3K11 MAX MBD1 MBTD1 MCM3 MCM4 MCM6 MCM7 MDM2 MECOM MED14 MED27 MED7 MEGF9 MEN1 MGST1 MID1 MIS18BP1 MKI67 MMP2 MMP24OS MMS22L MOCS1 MON1A MREG MRNIP MRPL17 MRPS27 MRTFA MTCL2 MUL1 MXRA8 MYBL1 MYCL MYH9 MYL12A MYL9 MYO18A MYO1D NABP1 NBPF10 NCAPG NCAPH NCEH1 NDC1 NDC80 NDRG2 NDST2 NDST4 NDUFAF4 NEBL NECTIN1 NEDD8 NEFL NEFM NEK2 NETO2 NEURL4 NEUROD4 NEUROG1 NFKBIA NFU1 NID1 NME1-NME2 NMU NOTCH3 NPC1 NPHP4 NPM1 NPTX2 NQO1 NRARP NRCAM NRP1 NSMCE3 NSMF NSUN5 NUAK1 NUAK2 NUDCD2 NUDT11 NUF2 NUMB NUMBL NUSAP1 OCIAD2 ODC1 OGDHL OPRK1 P3H2 PALLD PALMD PANK3 PAPPA PAWR PBK PBLD PCDH18 PCDH19 PCDH8 PCED1A PCLAF PCNA PDCD2 PDE5A PDGFB PDGFC PDLIM1 PEG10 PEG3 PER2 PFN1 PGRMC2 PHLDA1 PIF1 PIK3C2A PIMREG PIP4P1 PIP4P2 PIP5K1B PIR PITPNM1 PLAAT3 PLAGL1 PLEKHA7 PLK1 PLK2 PLOD3 PLS3 PLSCR3 PLSCR4 PLXND1 PMAIP1 PODXL POGLUT3 POLDIP3 POLE2 POLG2 POLL POLR1F POLR2L POLR3K POMK PON2 POPDC1 POT1 POU3F1 PPP1CB PPP1R35 PPP2R5C PPP3R1 PRC1 PRDM5 PREX1 PRIM1 PRKAG1 PRKAG2 PRR11 PRSS23 PRSS35 PRTG PRXL2C PSMD5 PSMG1 PSRC1 PSTPIP2 PTPN14 PTPN21 PTPN9 PTPRN2 PTTG1 PTX3 PWWP2A PYCR2 RAB11FIP2 RAB27A RAB31 RAB40B RACGAP1 RADIL RALGAPA1 RALGDS RAN RANGAP1 RAPGEF1 RAPGEF6 RAPH1 RARRES2 RBMS1 RCAN1 RCBTB1 RFC3 RFC4 RGS16 RGS5 RHBDD3 RHEB RHOB RND1 RNF103 RNF175 RNF19B RNF41 RNF6 RNFT1 ROBO3 ROR2 RPA2 RPA3 RPAP1 RPL17-C18orf32 RPL3 RPL9 RPS15A RPS2 RPS27L RPS4Y1 RPS6KA5 RPS6KA6 RRAGD RRM1 RRM2 RRM2B RSPH3 RTKN RTKN2 S100A13 S100B S1PR3 SASS6 SC5D SCHIP1 SCYL3 SDC2 SEL1L3 SELENBP1 SELENOP SEMA3A SEMA3C SERP1 SERPINB1 SERTAD2 SFRP2 SGO1 SGO2 SH3PXD2B SHARPIN SHPRH SIKE1 SKA3 SLC12A2 SLC17A8 SLC18B1 SLC1A5 SLC25A19 SLC29A2 SLC2A1 SLC35D2 SLC38A10 SLC39A11 SLC45A3 SLC46A3 SLC4A11 SLC6A15 SLC75A1 SLC7A1 SLC7A8 SLCO3A1 SLFN12 SMC4 SMG9 SMS SNIP1 SNRPB SNRPD1 SNRPG SOCS3 SORBS2 SOSTDC1 SOX21 SOX6 SPAG5 SPARC SPATS2L SPC25 SPDL1 SPOCK1 SPRED2 SPRY1 SPRY2 SPSB2 SPTLC2 SRM SRSF7 SRXN1 SSH2 SSTR2 ST8SIA4 STAM2 STAT1 SULF2 SURF1 SV2A SYDE2 SYNJ2 SYT2 SYTL4 TAF10 TAGLN3 TASP1 TBC1D4 TCEAL6 TCIM TDRP TEPSIN TEX261 TEX30 TFCP2 TFDP2 TFPI2 TGFBRAP1 THAP10 THBS1 TIMM10 TIMP2 TLCD2 TM4SF18 TMEFF2 TMEM116 TMEM129 TMEM168 TMEM170A TMEM185A TMEM250 TMEM81 TMEM97 TMLHE TMSB15A TMTC1 TMTC4 TNFRSF10B TNFRSF10D TNFRSF12A TOLLIP TOP2A TP53I3 TP53INP1 TPBG TPM1 TPM2 TPX2 TRAF5 TRAPPC2 TRAPPC8 TRIAP1 TRIM25 TRIM45 TRIM59 TRIM66 TRMT1 TRMT2B TROAP TRPM7 TRPV1 TSC22D3 TSPAN12 TTK TUBA1C TUBB4B TWF2 TXNDC12 TXNL4A TXNRD3 TYMS UACA UBE2C UBE2L6 UBE2S UBE2T UCKL1 UHRF1 USP12 USP37 USP44 UTY VAMP4 VASH2 VCF1 VGLL3 VIM VIPAS39 VRK1 WASL WDFY1 WDHD1 WDR91 WLS WNT3 WNT4 WNT5A XRCC1 XRRA1 XYLT1 YARS1 YDJC YOD1 YWHAZ YY1AP1 ZBTB2 ZBTB45 ZC3HC1 ZCCHC8 ZDHHC20 ZDHHC22 ZDHHC7 ZFP36L2 ZFP62 ZFTA ZGRF1 ZMAT3 ZMYM3 ZNF100 ZNF112 ZNF142 ZNF16 ZNF319 ZNF416 ZNF517 ZNF558 ZNF649 ZNF658 ZNF75D ZNF891 ZSCAN12 ZSCAN5A ZWINT

Column: 41598_2025_89334_MOESM7_ESM.xlsx-Lam_M_et_al_2019-Unnamed_5
Genes (115): ADAMTS1 AKNAD1 ANGPT1 ANKRD27 ARHGEF3 BRINP2 BTG1 C16orf46 C16orf95 C8orf88 CA2 CAMKV CCDC121 CCNA1 CCT6B CERS1 CFAP410 CLDN10 CLHC1 CLPB CNTN3 CSPG5 CXCR4 DLL1 DUSP16 EFEMP1 EGR1 EGR2 EGR3 EML2 ERRFI1 EXPH5 FBXL18 FOS FOSB FUZ GEM HDX HES5 IFFO2 IGSF1 IRX3 KCNJ4 LGR5 LIX1 LRIG1 LRRC20 LRRC4 LRRTM2 MATCAP2 MBD2 MBLAC2 MCAM MCM9 MEIS2 METTL4 MROH8 MZT1 NDNF NKAIN4 NPM3 NPPC OSBPL5 PAX3 PAX6 PDE1C PDLIM3 PGBD3 PLP1 PLPP1 POFUT3 PPIP5K1 PRDM1 PROS1 PTCH1 PYCR1 PYGO1 RBP1 RFX5 RRAS2 S100A6 SALL1 SGPP1 SHOX2 SLC16A9 SLC17A5 SLC1A6 SLFN13 SMAD9 SMOC1 SOX3 SP8 STAT4 STK39 SYTL2 TAPT1 TEP1 TIGD4 TKTL1 TNNT1 TPD52 TRAM1L1 TRIM35 TXNRD2 VXN WARS2 WDR27 WNT7B ZBTB11 ZFAT ZNF132 ZNF256 ZNF404 ZNF418 ZNFX1

Column: 41598_2025_89334_MOESM7_ESM.xlsx-Lam_M_et_al_2019-Unnamed_6
Genes (8): C10orf143 FADS3 LRRTM3 MAGEL2 MUSTN1 PYROXD2 SNCG ZNF285

Column: 41598_2025_89334_MOESM7_ESM.xlsx-Lam_M_et_al_2019-Unnamed_7
Genes (39): AGPAT2 ANXA2R AQP4 B4GALNT1 C19orf47 CALB1 CATSPER2 CDKN1C CSRP1 CTSF ELL3 EYA4 FABP3 GAL3ST4 GDF10 GLIPR1 HECW2 IGFBP5 KDM5D LAMA5 MGAT4B MOB3C MZF1 NPY PI4KA PLAU PLEKHA6 POGLUT2 PPM1H PPP1R3E SBNO2 SH2D5 SLC45A4 SP110 SYT10 TMEM121B ZNF385B ZNF467 ZNF827

Column: 41598_2025_89334_MOESM7_ESM.xlsx-Haase_F_et_al_2021-Figure_8
Genes (40): ACTC1 ASB5 BAAT BHMT CDH1 CEACAM7 CFHR3 COL3A1 COL6A3 CXCL13 EPCAM ESRP1 ESRP2 FOXN4 GABRA2 GJA1 GPR83 GRHL2 KCNK10 KDR LAMC2 LEFTY2 MAGEA4 MPZL2 MYBL2 OTX1 PBK PLLP PLP1 RAB17 RFLNB SACK1D SCGB3A2 SLC13A4 SLC27A6 SVEP1 TMEM119 TNFAIP6 VIL1 ZNF560

Column: 41598_2025_89334_MOESM8_ESM.pdf-0-Hubs
Genes (10): ADAMTS14 ADAMTS3 ADAMTSL1 ITGAV ITGB3 SDC1 SEMA5B THBS2 THSD1 THSD4

Column: 41598_2025_89334_MOESM8_ESM.pdf-1-Hubs
Genes (10): HLA-A HLA-B HLA-C HLA-E IFI6 ISG15 MX1 OAS1 OAS3 PSMB8
